Source: Rummagene, which extracts columns of genes from supplementary tables. Genes are given as human symbols even where the study used another organism, and not in the table's order.

Genes (17): ACSL3 AGR2 ALOX15B AMACR EPHX2 FAAH FASN GLS LDHA LDHB LTA4H PARK7 PRMT1 PTGES3 PTGS1 SMS SRM
Column: oncotarget-09-36444.nxml--Gene_Name
Caption: to evaluate their potential as prognostic markers for PCa. We selected these proteins (Table **1**)  List of transitions used in the Parallel Reaction Monitoring (PRM) experimentsstart (min)LOX5GLSALOX15BLTA4HPTGES3EPHX2FAAHACSL3SRMPRMT1LDHAPTGS1FASNAGR2PARK7AMACRSMSLDHB

Genes (17): ALOX15B ANPEP ANXA4 APOD ARHGDIB BPHL CRYL1 FABP5 GFUS LDHA MACROH2A2 PIGR PLA2G2A PTGR1 RAB27A STEAP4 TKT
Column: oncotarget-09-36444-s002.xlsx-Supp_Table_4-Unnamed_2
Caption: identified proteins as well as the differentially expressed proteins in PCa is presented in **Supplementary Table 2**

Genes (11): ACSL3 AGR2 AMACR FAAH FASN LDHA LDHB PARK7 PRMT1 SMS SRM
Column: oncotarget-09-36444-s002.xlsx-Supp_Table_5-Unnamed_1
Caption: identified proteins as well as the differentially expressed proteins in PCa is presented in **Supplementary Table 2**

Paper: PMC6284859
